Paper: PMC11669743
Source: Rummagene, which extracts columns of genes from supplementary tables. Genes are given as human symbols even where the study used another organism, and not in the table's order.

Column: JIMD-48-0.nxml-TABLE_1-Gene
Genes (13): AP1B1 AP1S1 AP3B1 CTDP1 EPG5 LAMP2 LYST MLPH MYO5A RAB27A SIL1 SNAP29 VPS13B

Column: JIMD-48-0.nxml-TABLE_2-Gene
Genes (26): ALS2 AP4B1 AP4E1 AP4M1 AP4S1 ATG5 ATG7 C9orf72 CHMP2B EPG5 FIG4 GAA LAMP2 LYST MTM1 OPTN PINK1 SETX SNX14 SPG11 SQSTM1 SYNJ1 TECPR2 VCP VMA21 ZFYVE26
